Paper: PMC5182073 (part 1 of 2)
Gene lists read by software from the paper's tables and supplementary files (Rummagene). Names were converted to human gene symbols, whatever the organism studied; row order is not kept.

Column: aging-08-2936-s009.xlsx-Adult_AML_CNR_markers-Gene_name
Caption: level, we identified 132 top ranking biomarkers, and 33 – at the pathway level (**Supplementary dataset S8**)
Genes (132): ACVR1, ACVRL1, ADAM17, AKAP11, ATF7, ATR, ATXN1, BCAP31, BCL2L1, BID, BIRC3, CACNG5, CAMK2B, CAPN9, CARD10, CASP4, CCL2, CCNT1, CD27, CDH2, CDK2, CDK7, CHEK1, CHRNA10, CLCA1, CLCN5, COL17A1, COL4A6, COL5A2, COL6A3, CRY1, CSK, CSNK1G2, CYP2C19, DAAM2, DAXX, DDX17, DUSP3, DVL3, ECM1, EGR1, EIF4B, EPHA5, EPHB2, ESR2, ETS1, F2, FBXW7, FLT3LG, FZD10, GABRB1, GNA12, GNA14, GNAS, GNB3, GRIA4, GRK3, GRK6, GRM1, GSN, H3C2, HAPLN1, HIF1AN, HMGA1, HTRA2, IFNA2, IGFBP4, IL13, IL15, IL22, IL23A, IRS2, IRS4, ITGA3, ITGAV, JAK3, LIPE, MAP2K1, MAP4K4, MAPK12, MAPK13, MYD88, MYH6, NCOA1, NET1, NFAT5, NOTCH2, NPTN, NR0B1, NR3C1, PAK5, PARP1, PCNA, PDGFA, PDGFB, PDGFD, PIK3CA, PLD2, PMAIP1, PPARA, PPARD, PPP1CB, PPP1R1A, PPP1R9A, PPP2CB, PRKAR1A, PRKAR2B, PSMA7, RAD51, RAP1A, RAPGEF4, RSU1, RYR3, SAR1B, SEMA5A, SLC2A4, SMARCA1, SMARCA4, SMARCC2, SOCS5, SOS1, STAT5A, TCF7L1, TGFBR1, TLE3, UBE2G1, UBE3A, UBE3B, USP34, VAV2, VEGFA, ZAP70

Column: aging-08-2936-s006.xlsx-AML_CNR_markers-Gene_name
Caption: 148 marker gene products and 31 molecular pathways with close to 1 AUC scores (**Supplementary dataset S5**)
Genes (148): ABI1, ABL1, ACTA1, ADCY6, AKAP7, ANAPC2, ANAPC4, ARHGEF11, ATF2, ATP2C1, BAD, BBC3, BCAR1, BID, BMP4, BMP8A, BTC, CACNA2D4, CACNB1, CAMK1G, CAMK2B, CAMKK2, CASP2, CAV2, CBL, CCL27, CCNF, CCNG1, CCR3, CD2, CDC16, CDH1, CDH26, CDK16, CHRNG, CLNS1A, COL8A1, CREM, CRIPTO, CXCL12, CXCL6, ECM2, EIF4B, ELK3, EPS8, ERBB3, F2, FAS, FGF10, FGF18, FGF23, FGF6, FGF9, FOXO3, FRZB, GABRA5, GABRG1, GABRG2, GABRG3, GDF2, GNA13, GNG8, GNRH1, GRIA3, GRM7, GTF2E1, GTF2H1, H3-3B, H3C2, H3C7, H3C8, HAPLN1, HCK, HLA-DMA, HLA-DQA1, HNF4A, IFNA14, IGF2, IKBKG, IL23R, INS, ITGB7, ITPR2, JAK3, KCNK3, KCNK4, KCNU1, KCNV1, KDR, KLRC3, KREMEN2, LAMB4, LIMS2, LIPE, LMTK1, LMTK2, MAPK13, MAPK4, MAPK7, MAPKAPK2, MED1, MEF2D, MET, MITF, MMP10, MMP12, MMP14, MYH3, MYL9, MYO18B, MYO9A, OSM, PARP10, PDK1, PFKM, PKIA, PLCB2, PLCG2, POLR1B, PPARA, PPP1R3C, PPP2R5C, PROK1, PSEN1, PSMB3, PTPRC, PYGO2, RAC3, RAPGEF3, RGS2, RGS20, ROR1, RPTOR, SAR1B, SHC1, SMAD6, SMAD9, TAB1, TBP, TIE1, TNFSF14, TUBB4B, UBA5, UBR2, USP12, USP18, USP32, WNT7B

Column: aging-08-2936-s008.xlsx-AML_ALL_CNR_markers-Gene_name
Caption: At the level of gene expression, we found 139 biomarkers with high AUC scores (**Supplementary dataset S7**)
Genes (139): ATF4, BAD, CACNB2, CAMKK2, CBL, CCL28, CCNB1, CCNF, CDH26, CDH4, CDKN2A, CHRNA2, COL13A1, COL27A1, COL5A2, COL6A3, COPS5, CSNK1A1, CXCL12, CXCR6, DDR2, DKK1, EP300, EPHB4, F2, F2RL3, FCGR1A, FGF14, FGF18, FGF19, FGF2, FGF5, FOSL1, FRZB, FYRD1, FZD2, GABRA5, GABRE, GH2, GNAQ, GNB2, GNB3, GNG13, GNRH1, GRM1, GRM5, GRM7, HAPLN4, HDAC3, HLA-DMA, HLA-DOB, HNF4A, HSPA1A, IFNB1, IFNG, IGF2, ITGAV, ITGB7, ITPR2, JUND, KDELR1, KDELR3, KLF10, LAMA3, LAMA5, MAP3K7, MAPT, MMP14, MST1R, NCOA2, NFAT5, PARP10, PARP3, PARVA, PIK3R1, PLCZ1, PLD2, PLS3, PMS2, PPP1R9B, PPP2R3B, PROK1, PSEN1, PSMA2, PSMA4, PSMA6, PSMA7, RACK1, RGS10, RGS16, RGS4, RRAS, RRAS2, RRM2, SAR1B, SCNN1G, SMC3, SOS1, SOS2, SPOCK1, SPOCK2, TAB1, TEK, TGFA, TGFBR1, TMSB4Y, TNFRSF10A, TNFRSF11A, TNFSF13B, TNFSF9, TRAF6, TUBA8, TUBB2A, TUBB4B, TUBGCP2, TUBGCP3, UBE2L3, UBE2Q1, UBE2T, UBR5, UBTF, UCN, USP11, USP12, USP13, USP14, USP18, USP19, USP20, USP25, USP46, USP6, USP6NL, VCAN, VDAC2, WNK1, WNT1, WNT16, YWHAZ

Column: aging-08-2936-s007.xlsx-ALL_AML_Norm_CNR_markers-Gene_name
Caption: biosamples under investigation: AML, ALL and normal peripheral blood cells, with high AUC scores (**Supplementary dataset S6**)
Genes (172): ABI1, ACTA1, ADCY6, AKT2, ANAPC2, ANAPC4, BAD, BMP4, BMP8A, BRF1, CACNA2D4, CACNB1, CACNB2, CAMK2B, CASP2, CBL, CCL14, CCL27, CCNB1, CCR3, CCR6, CDC16, CDK16, CDKN1A, CDKN2A, CHRNA2, CHRNG, CHUK, COL13A1, COL5A2, COL8A1, CREM, CXCL11, CXCL12, CYP17A1, DBT, DCC, DKK1, ECM2, ELF1, ERBB3, F2, FGF10, FGF14, FGF18, FGF2, FGF23, FGF5, FGF6, FGF9, FLT1, FOXO3, FRZB, FZD3, GAB1, GABRA5, GABRG3, GAS1, GDF15, GDF2, GNA13, GNG13, GNG8, GRIA3, GRIK1, GRM7, H3-3B, H3C12, H3C7, H3C8, HAPLN1, HBEGF, HLA-DMA, HLA-DOB, HLA-DQA1, HNF4A, IFNA14, IFNG, IGF2, IKBKG, IL12RB2, IL7, IL7R, INS, ITGA1, ITGA10, ITGAV, ITGB7, ITPR2, JAK1, JUN, JUND, KCNK3, KDELR3, KDR, KLRC3, KRAS, LAMA3, LAMA5, LAMB4, LAMTOR3, LIPE, LMTK1, LMTK2, MAPK11, MAPK13, MAPK4, MAPK6, MAPK8, MED1, MITF, MMP10, MMP14, MMP3, MYH13, MYH3, MYH9, MYL9, NCOA1, NCOA2, PARP10, PARP9, PELP1, PER2, PER3, PF4, PFKM, PIM1, PKIA, POLR1B, POU2F1, PPARA, PPP1R2, PPP1R3B, PPP1R3C, PPP2R1A, PROK1, PSEN1, PSMA7, PTPN11, PYGO2, RAC3, RACK1, RAPGEF3, RET, RGS14, RGS20, RPTOR, RXRB, SAR1B, SCNN1G, SMAD9, SOCS5, SPOCK1, SPP1, TAB1, TAF15, TIE1, TLR9, TNFSF14, TUBB2A, UBE2L6, UBE2Q1, UBR2, UBTF, USP20, USP21, USP25, USP29, WIF1, WNT5B, WNT7B

Column: aging-08-2936-s003.xlsx-cnr_pediatric_Leukemia-Gene_name
Caption: 2228 oligonucleotide probes corresponding to 2016 human genes involved in 334 intracellular signaling pathways (**Supplementary dataset S2**)
Genes (2011): ABHD12, ABI1, ABL1, ACAN, ACTA1, ACTA2, ACTB, ACTC1, ACTG1, ACTG2, ACTN1, ACTN2, ACTN3, ACTN4, ACVR1, ACVR2B, ACVRL1, ADAM17, ADCY1, ADCY10, ADCY2, ADCY3, ADCY4, ADCY5, ADCY6, ADCY7, ADCY8, ADCY9, ADD1, ADD3, ADORA1, ADORA2A, ADRA1A, ADRA1B, ADRA1D, ADRA2B, ADRA2C, ADRB1, ADRB2, ADRB3, AFDN, AGO1, AGO2, AHR, AHRR, AIFM1, AIP, AKAP1, AKAP10, AKAP11, AKAP12, AKAP13, AKAP3, AKAP4, AKAP5, AKAP6, AKAP7, AKAP8, AKAP9, AKT1, AKT1S1, AKT2, AKT3, ALK, ANAPC1, ANAPC10, ANAPC11, ANAPC13, ANAPC2, ANAPC4, ANAPC5, ANAPC7, ANGPT1, ANGPT2, ANGPT4, ANGPTL1, ANGPTL6, APAF1, APC, APH1A, APH1B, AR, ARAF, AREG, ARF1, ARF6, ARFGAP1, ARFGAP3, ARFIP2, ARHGDIB, ARHGEF1, ARHGEF10, ARHGEF11, ARHGEF12, ARHGEF15, ARHGEF16, ARHGEF2, ARHGEF3, ARHGEF4, ARHGEF5, ARHGEF6, ARHGEF7, ARHGEF9, ARID1A, ARNT, ARRB1, ARRB2, ATF1, ATF2, ATF3, ATF4, ATF5, ATF6, ATF7, ATIC, ATM, ATP2C1, ATR, ATXN1, ATXN10, ATXN2, ATXN3, ATXN7, AURKA, AXIN1, AXIN2, AXL, BAD, BAK1, BAX, BBC3, BCAP31, BCAR1, BCL10, BCL2, BCL2L1, BCL2L11, BCL9, BCR, BDNF, BHLHE40, BHLHE41, BID, BIRC2, BIRC3, BMAL1, BMF, BMP1, BMP15, BMP2, BMP3, BMP4, BMP5, BMP6, BMP7, BMP8A, BMP8B, BMPR1A, BMPR1B, BMPR2, BRAF, BRCA1, BRF1, BTC, BTK, BTRC, CACNA1A, CACNA1B, CACNA1C, CACNA1D, CACNA1E, CACNA1F, CACNA1G, CACNA1H, CACNA1I, CACNA1S, CACNA2D1, CACNA2D2, CACNA2D3, CACNA2D4, CACNB1, CACNB2, CACNB3, CACNG1, CACNG2, CACNG3, CACNG4, CACNG5, CACNG6, CACNG7, CACNG8, CALM1, CALM2, CALM3, CAMK1, CAMK1G, CAMK2A, CAMK2B, CAMK2D, CAMK2G, CAMK4, CAMKK1, CAMKK2, CAPN1, CAPN11, CAPN2, CAPN3, CAPN5, CAPN6, CAPN7, CAPN9, CAPNS1, CARD10, CASP1, CASP10, CASP12, CASP2, CASP3, CASP4, CASP5, CASP6, CASP7, CASP8, CASP9, CAV1, CAV2, CBL, CBY1, CCL1, CCL11, CCL13, CCL14, CCL15, CCL16, CCL17, CCL18, CCL19, CCL2, CCL20, CCL21, CCL22, CCL23, CCL24, CCL25, CCL27, CCL28, CCL3, CCL3L1, CCL4, CCL4L1, CCL4L2, CCL5, CCL7, CCL8, CCN2, CCNA1, CCNA2, CCNB1, CCNB2, CCNC, CCND1, CCND2, CCND3, CCNE1, CCNF, CCNG1, CCNT1, CCNT2, CCR1, CCR10, CCR3, CCR4, CCR5, CCR6, CCR7, CCR8, CCR9, CCRL2, CD14, CD2, CD247, CD27, CD3D, CD3E, CD3G, CD4, CD40, CD40LG, CD70, CD79A, CD79B, CD80, CD86, CDC16, CDC23, CDC25A, CDC27, CDC37, CDC42, CDH1, CDH10, CDH11, CDH12, CDH13, CDH15, CDH16, CDH17, CDH18, CDH19, CDH2, CDH20, CDH22, CDH23, CDH24, CDH26, CDH3, CDH4, CDH6, CDH7, CDH8, CDH9, CDK10, CDK16, CDK19, CDK2, CDK3, CDK4, CDK5, CDK6, CDK7, CDK8, CDK9, CDKN1A, CDKN1B, CDKN2A, CEBPA, CEBPB, CEBPD, CER1, CES1, CFL1, CFL2, CFLAR, CHEK1, CHEK2, CHRNA1, CHRNA10, CHRNA2, CHRNA3, CHRNA4, CHRNA5, CHRNA6, CHRNA7, CHRNA9, CHRNB1, CHRNB2, CHRNB3, CHRNB4, CHRNE, CHRNG, CHUK, CISH, CLCA1, CLCA2, CLCA4, CLCN1, CLCN2, CLCN3, CLCN4, CLCN5, CLCN6, CLCN7, CLCNKA, CLCNKB, CLEC11A, CLEC14A, CLIC1, CLIC2, CLIC5, CLIC6, CLNS1A, CLOCK, CNGA1, CNGA2, CNGA3, CNGA4, CNGB1, CNGB3, CNKSR1, COL10A1, COL11A1, COL11A2, COL12A1, COL13A1, COL14A1, COL15A1, COL16A1, COL17A1, COL18A1, COL19A1, COL1A1, COL1A2, COL20A1, COL21A1, COL22A1, COL23A1, COL24A1, COL25A1, COL27A1, COL2A1, COL3A1, COL4A1, COL4A2, COL4A3, COL4A4, COL4A5, COL4A6, COL5A2, COL5A3, COL6A1, COL6A2, COL6A3, COL7A1, COL8A1, COL8A2, COL9A1, COL9A2, COL9A3, COPS5, CRADD, CREB1, CREB3L4, CREBBP, CREM, CRHR1, CRHR2, CRIPTO, CRK, CRKL, CRP, CRY1, CRY2, CSF1, CSF1R, CSF2, CSF2RA, CSF2RB, CSF3, CSF3R, CSK, CSNK1A1, CSNK1D, CSNK1E, CSNK1G1, CSNK1G2, CSNK1G3, CSNK2A1, CSNK2A2, CSNK2B, CTBP1, CTBP2, CTLA4, CTNNA1, CTNNB1, CUL2, CX3CL1, CX3CR1, CXCL1, CXCL10, CXCL11, CXCL12, CXCL13, CXCL14, CXCL16, CXCL2, CXCL3, CXCL5, CXCL6, CXCL8, CXCL9, CXCR1, CXCR2, CXCR3, CXCR4, CXCR5, CXCR6, CYCS, CYP17A1, CYP19A1, CYP2C19, DAAM1, DAAM2, DAP, DAPK3, DAXX, DBT, DCC, DCHS1, DCX, DDIT3, DDIT4, DDR1, DDR2, DDX17, DFFA, DFFB, DGKZ, DHH, DIABLO, DIRAS3, DKK1, DKK2, DKK4, DLG4, DOCK1, DOK1, DOK2, DOK3, DOK4, DOK5, DOK6, DRC4, DSCAM, DUSP1, DUSP10, DUSP14, DUSP16, DUSP3, DUSP4, DUSP6, DUSP7, DUSP9, DVL1, DVL2, DVL3, DYNLL1, DYNLL2, ECM1, ECM2, EFEMP1, EFEMP2, EGF, EGFR, EGLN1, EGLN2, EGR1, EIF2A, EIF2AK3, EIF2B1, EIF2B2, EIF2B3, EIF2B4, EIF2B5, EIF2S1, EIF2S2, EIF2S3, EIF3B, EIF4A1, EIF4A2, EIF4B, EIF4E, EIF4EBP1, ELF1, ELK1, ELK3, ELK4, ELN, ELOB, ENDOG, EP300, EPHA1, EPHA2, EPHA3, EPHA4, EPHA5, EPHA6, EPHA7, EPHA8, EPHB1, EPHB2, EPHB3, EPHB4, EPHB6, EPO, EPOR, EPS8, EPYC, ERBB2, ERBB3, ERBB4, EREG, ESR2, ETS1, ETS2, EXO1, F2, F2RL3, FADD, FAS, FASLG, FASN, FBLIM1, FBN1, FBN2, FBN3, FBXW7, FCGR1A, FCGR3A, FEN1, FERMT2, FGF1, FGF10, FGF11, FGF12, FGF13, FGF14, FGF16, FGF17, FGF18, FGF19, FGF2, FGF20, FGF21, FGF22, FGF23, FGF3, FGF4, FGF5, FGF6, FGF7, FGF8, FGF9, FGFR1, FGFR2, FGFR3, FGFR4, FGR, FKBP1A, FKBP4, FLNA, FLNB, FLNC, FLT1, FLT3, FLT3LG, FLT4, FN1, FOS, FOSB, FOSL1, FOSL2, FOXH1, FOXO1, FOXO3, FPGS, FPR2, FRAS1, FRAT1, FRAT2, FREM1, FREM2, FRZB, FYB1, FYN, FYRD1, FZD1, FZD10, FZD2, FZD3, FZD4, FZD5, FZD6, FZD7, FZD8, FZD9, GAB1, GAB2, GABRA1, GABRA2, GABRA3, GABRA5, GABRA6, GABRB1, GABRB2, GABRB3, GABRD, GABRE, GABRG1, GABRG2, GABRG3, GABRQ, GART, GAS1, GAS2, GAS6, GATA1, GCFC2, GCGR, GDF1, GDF10, GDF15, GDF2, GDF5, GDF6, GDF9, GDNF, GFER, GFRA1, GFRA2, GFRA3, GFRA4, GH1, GH2, GHR, GHRH, GLI1, GMFG, GNA11, GNA12, GNA13, GNA14, GNA15, GNAI1, GNAI2, GNAI3, GNAL, GNAO1, GNAQ, GNAS, GNAT1, GNAT2, GNAZ, GNB1, GNB2, GNB3, GNB4, GNB5, GNG10, GNG11, GNG12, GNG13, GNG2, GNG3, GNG4, GNG5, GNG7, GNG8, GNGT1, GNGT2, GNRH1, GNRH2, GPC6, GPLD1, GRAP2, GRB10, GRB14, GRB2, GRB7, GRIA1, GRIA2, GRIA3, GRIA4, GRID2, GRIK1, GRIK2, GRIK3, GRIN2A, GRIN2B, GRIN2C, GRK1, GRK2, GRK3, GRK4, GRK5, GRK6, GRK7, GRM1, GRM2, GRM3, GRM4, GRM5, GRM6, GRM7, GRM8, GSK3A, GSK3B, GSN, GTF2A1, GTF2A2, GTF2B, GTF2E1, GTF2E2, GTF2F1, GTF2F2, GTF2H1, GTF2H2, GTF2H3, GTF2H4, GTF2H5, GYS1, GYS2, GZMB, H3-3A, H3-3B, H3-4, H3C1, H3C10, H3C11, H3C12, H3C2, H3C3, H3C4, H3C6, H3C7, H3C8, HACE1, HAPLN1, HAPLN2, HAPLN3, HAPLN4, HAT1, HBEGF, HCK, HDAC1, HDAC10, HDAC11, HDAC2, HDAC3, HDAC4, HDAC5, HDAC6, HDAC7, HDAC8, HDAC9, HDGF, HECW1, HECW2, HELLS, HGF, HIF1A, HIF1AN, HLA-DMA, HLA-DMB, HLA-DOA, HLA-DOB, HLA-DPA1, HLA-DQA1, HLA-DQA2, HLA-DQB1, HLA-DRA, HLA-DRB1, HLA-DRB3, HLA-DRB4, HLA-DRB5, HLTF, HMGA1, HMGN1, HNF1A, HNF1B, HNF4A, HRAS, HRH4, HSP90AA1, HSPA1A, HSPA1B, HSPB1, HSPD1, HSPG2, HTRA2, HTT, IFNA1, IFNA10, IFNA13, IFNA14, IFNA16, IFNA17, IFNA2, IFNA21, IFNA4, IFNA5, IFNA6, IFNA7, IFNA8, IFNAR1, IFNAR2, IFNB1, IFNG, IFNGR1, IFNGR2, IGF1, IGF1R, IGF2, IGF2R, IGFBP4, IHH, IKBKB, IKBKE, IKBKG, IL10, IL10RA, IL10RB, IL11, IL11RA, IL12A, IL12B, IL12RB1, IL12RB2, IL13, IL13RA1, IL13RA2, IL15, IL15RA, IL16, IL17A, IL17RA, IL17RC, IL18, IL18R1, IL19, IL1A, IL1B, IL1R1, IL1R2, IL2, IL20, IL20RA, IL21, IL22, IL22RA1, IL22RA2, IL23A, IL23R, IL24, IL26, IL2RA, IL2RB, IL2RG, IL3, IL3RA, IL4, IL4R, IL5, IL5RA, IL6, IL6R, IL6ST, IL7, IL7R, IL9, IL9R, ILK, IMPG1, INS, INSR, INSRR, IRAK1, IRAK2, IRAK3, IRAK4, IRF9, IRS1, IRS2, IRS4, ITCH, ITGA1, ITGA10, ITGA11, ITGA2, ITGA2B, ITGA3, ITGA4, ITGA5, ITGA6, ITGA7, ITGA8, ITGA9, ITGAD, ITGAE, ITGAL, ITGAM, ITGAV, ITGAX, ITGB1, ITGB2, ITGB3, ITGB4, ITGB5, ITGB7, ITGB8, ITK, ITPR1, ITPR2, ITPR3, JAK1, JAK2, JAK3, JUN, JUNB, JUND, KAT2B, KCMF1, KCNK1, KCNK10, KCNK12, KCNK13, KCNK15, KCNK16, KCNK17, KCNK2, KCNK3, KCNK4, KCNK5, KCNK6, KCNK7, KCNRG, KCNT1, KCNT2, KCNU1, KCNV1, KCNV2, KCTD1, KCTD11, KCTD12, KCTD13, KCTD14, KCTD15, KCTD2, KCTD3, KCTD4, KCTD5, KCTD6, KCTD7, KCTD8, KCTD9, KDELR1, KDELR2, KDELR3, KDR, KIT, KITLG, KLF10, KLRC3, KNDC1, KPNA1, KRAS, KREMEN1, KREMEN2, LAMA1, LAMA2, LAMA3, LAMA4, LAMA5, LAMB1, LAMB2, LAMB3, LAMB4, LAMC1, LAMC2, LAMC3, LAMTOR3, LAT, LCK, LCP1, LCP2, LEF1, LEFTY1, LEFTY2, LFNG, LHB, LIF, LIFR, LIMK2, LIMS1, LIMS2, LIPE, LIPF, LMNA, LMNB1, LMNB2, LMTK1, LMTK2, LMTK3, LRP5, LRP6, LTA, LTBP1, LTBP2, LTBP3, LTBP4, MAML1, MAML2, MAML3, MAP1B, MAP2, MAP2K1, MAP2K2, MAP2K3, MAP2K4, MAP2K5, MAP2K6, MAP2K7, MAP3K1, MAP3K10, MAP3K11, MAP3K12, MAP3K13, MAP3K14, MAP3K2, MAP3K3, MAP3K4, MAP3K5, MAP3K6, MAP3K7, MAP3K8, MAP3K9, MAP4K1, MAP4K2, MAP4K3, MAP4K4, MAP4K5, MAPK1, MAPK10, MAPK11, MAPK12, MAPK13, MAPK14, MAPK3, MAPK4, MAPK6, MAPK7, MAPK8, MAPK8IP1, MAPK8IP2, MAPK8IP3, MAPK9, MAPKAPK2, MAPKAPK3, MAPKAPK5, MAPT, MCF2L, MCM5, MDK, MDM2, MED1, MEF2A, MEF2B, MEF2C, MEF2D, MEP1B, MEPE, MERTK, MET, MFNG, MITF, MKNK1, MKNK2, MLH1, MLST8, MMP1, MMP10, MMP12, MMP13, MMP14, MMP15, MMP16, MMP2, MMP3, MMP7, MMP9, MMRN2, MRAS, MRGPRF, MS4A1, MSH2, MSH6, MST1R, MTOR, MUC1, MUSK, MYC, MYD88, MYH10, MYH11, MYH13, MYH14, MYH15, MYH2, MYH3, MYH4, MYH6, MYH7, MYH7B, MYH8, MYH9, MYL1, MYL11, MYL12A, MYL12B, MYL2, MYL3, MYL4, MYL5, MYL6, MYL7, MYL9, MYLK, MYO10, MYO15A, MYO18B, MYO1A, MYO1B, MYO1C, MYO1D, MYO1E, MYO1F, MYO1G, MYO3A, MYO3B, MYO5A, MYO6, MYO7A, MYO9A, MYO9B, NACA, NCAN, NCK1, NCK2, NCOA1, NCOA2, NCOA3, NCOA7, NCOR1, NCOR2, NCSTN, NEDD8, NET1, NFAT5, NFATC1, NFATC2, NFATC3, NFATC4, NFE2L1, NFE2L2, NFKB1, NFKB2, NFKBIA, NFKBIB, NFKBIE, NGF, NGFR, NOS3, NOTCH1, NOTCH2, NOTCH3, NOTCH4, NPTN, NR0B1, NR2F1, NR3C1, NRAS, NRG1, NRG2, NRG4, NRIP1, NRP1, NRP2, NTF3, NTF4, NTN1, NTRK1, NTRK2, NTRK3, NUDT6, OGFR, OGN, OSM, OSMR, PAK1, PAK1IP1, PAK2, PAK3, PAK4, PAK5, PAK6, PAN2, PARP1, PARP10, PARP11, PARP14, PARP15, PARP16, PARP3, PARP4, PARP6, PARP8, PARP9, PARVA, PARVB, PAX6, PCDHGA12, PCNA, PDE3B, PDGFA, PDGFB, PDGFC, PDGFD, PDGFRA, PDGFRB, PDK1, PDPK1, PELP1, PENK, PER1, PER2, PER3, PF4, PF4V1, PFKFB3, PFKM, PGF, PHB2, PHKA1, PHKA2, PHKB, PHKG1, PHKG2, PIAS1, PIAS2, PIAS3, PIAS4, PIK3C2A, PIK3C2B, PIK3C2G, PIK3C3, PIK3CA, PIK3CB, PIK3CG, PIK3R1, PIK3R2, PIK3R3, PIK3R4, PIK3R5, PIK3R6, PIM1, PIN1, PKIA, PKIB, PKIG, PLA2G10, PLA2G12A, PLA2G12B, PLA2G1B, PLA2G2A, PLA2G2D, PLA2G2E, PLA2G2F, PLA2G3, PLA2G4A, PLA2G4C, PLA2G4D, PLA2G4F, PLA2G5, PLA2G6, PLA2G7, PLCB1, PLCB2, PLCB3, PLCB4, PLCD1, PLCD3, PLCD4, PLCE1, PLCG1, PLCG2, PLCH1, PLCH2, PLCZ1, PLD1, PLD2, PLD3, PLK1, PLN, PLPP3, PLS1, PLS3, PMAIP1, PML, PMS2, PNLIP, POLA1, POLD1, POLE, POLR1A, POLR1B, POLR1C, POLR1D, POLR1E, POLR2A, POLR2B, POLR2C, POLR3D, POLR3F, POLR3K, POU2F1, PPARA, PPARD, PPARG, PPARGC1A, PPBP, PPP1CB, PPP1R10, PPP1R11, PPP1R12A, PPP1R12B, PPP1R12C, PPP1R13B, PPP1R14A, PPP1R14B, PPP1R15A, PPP1R16A, PPP1R1A, PPP1R1B, PPP1R2, PPP1R3A, PPP1R3B, PPP1R3C, PPP1R3D, PPP1R3F, PPP1R7, PPP1R8, PPP1R9A, PPP1R9B, PPP2CA, PPP2CB, PPP2R1A, PPP2R1B, PPP2R2A, PPP2R2C, PPP2R3A, PPP2R3B, PPP2R5A, PPP2R5B, PPP2R5C, PPP2R5D, PPP2R5E, PPP3CA, PPP3CB, PPP3CC, PPP3R1, PPP3R2, PREX1, PRF1, PRG2, PRG4, PRKAA1, PRKAA2, PRKACA, PRKACB, PRKACG, PRKAR1A, PRKAR1B, PRKAR2A, PRKAR2B, PRKCA, PRKCB, PRKCD, PRKCE, PRKCG, PRKCH, PRKCI, PRKCQ, PRKCZ, PRKD1, PRKD3, PRKDC, PROK1, PRPS1, PSEN1, PSEN2, PSIP1, PSMA1, PSMA2, PSMA3, PSMA4, PSMA5, PSMA6, PSMA7, PSMB1, PSMB10, PSMB2, PSMB3, PSMB4, PSMB5, PSMB6, PSMB7, PSMB8, PSMB9, PSMC1, PSMC2, PSMC3, PSMC4, PSMC5, PSMC6, PSMD1, PSMD2, PSMD3, PSMD4, PSMD5, PSMD6, PSMD7, PTCH1, PTCH2, PTEN, PTGES3, PTGS1, PTGS2, PTK2, PTK2B, PTK7, PTN, PTPA, PTPN1, PTPN11, PTPN2, PTPN3, PTPN6, PTPRA, PTPRB, PTPRC, PXN, PYGB, PYGL, PYGM, PYGO1, PYGO2, RAB5A, RAC1, RAC2, RAC3, RACK1, RAD51, RAF1, RALA, RALB, RALBP1, RALGDS, RAN, RAP1A, RAP1B, RAP2A, RAPGEF1, RAPGEF3, RAPGEF4, RASA1, RASA2, RASA3, RASGEF1A, RASGEF1B, RASGEF1C, RASGRF1, RASGRP1, RASGRP3, RASGRP4, RB1, RBPJ, RBX1, REL, RELA, RELB, RET, RFC2, RFC3, RFC4, RFC5, RFNG, RGS1, RGS10, RGS11, RGS12, RGS13, RGS14, RGS16, RGS17, RGS18, RGS19, RGS2, RGS20, RGS21, RGS22, RGS3, RGS4, RGS5, RGS6, RGS7, RGS8, RGS9, RHEB, RHOA, RHOB, RHOC, RHOD, RHOG, RHOH, RICTOR, RIN1, RIPK1, RIPK2, RND2, RND3, RNF8, ROCK1, ROCK2, ROR1, ROS1, RPA2, RPA3, RPS6, RPS6KA1, RPS6KA2, RPS6KA3, RPS6KA4, RPS6KA5, RPS6KA6, RPS6KB1, RPS6KB2, RPS6KC1, RPTOR, RRAS, RRAS2, RRM1, RRM2, RSU1, RXRA, RXRB, RXRG, RYK, RYR1, RYR2, RYR3, SAR1A, SAR1B, SCN10A, SCN11A, SCN1A, SCN1B, SCN2A, SCN3A, SCN3B, SCN4A, SCN5A, SCN7A, SCN9A, SCNN1A, SCNN1B, SCNN1D, SCNN1G, SEMA4G, SEMA5A, SFN, SGK1, SH2B1, SH3RF1, SHC1, SHC2, SHC3, SIN3A, SIRPA, SIRT2, SKI, SKIL, SLC22A2, SLC2A4, SMAD1, SMAD2, SMAD3, SMAD4, SMAD5, SMAD6, SMAD9, SMARCA1, SMARCA2, SMARCA4, SMARCA5, SMARCAD1, SMARCAL1, SMARCB1, SMARCC1, SMARCC2, SMARCD1, SMARCD2, SMARCD3, SMARCE1, SMC3, SMO, SMPD1, SMPD2, SMPD3, SMURF1, SMURF2, SNAI1, SNAI2, SNW1, SOCS1, SOCS2, SOCS3, SOCS4, SOCS5, SOS1, SOS2, SP1, SPIRE1, SPIRE2, SPOCK1, SPOCK2, SPOCK3, SPON1, SPON2, SPP1, SRA1, SRC, SRF, STAT1, STAT2, STAT3, STAT4, STAT5A, STAT5B, STAT6, STK11, STK36, STUB1, SUFU, SUMO1, SYK, TAB1, TAB2, TAF1, TAF10, TAF11, TAF13, TAF15, TAF1L, TAF2, TAF4, TAF5, TAF5L, TAF6, TAF6L, TAF7, TAF7L, TAF9, TAF9B, TAOK2, TAT, TBP, TCF12, TCF15, TCF19, TCF20, TCF21, TCF23, TCF3, TCF4, TCF7, TCF7L1, TCF7L2, TCP1, TEAD1, TEK, TESK1, TFAM, TGFA, TGFB1, TGFB1I1, TGFB2, TGFB3, TGFBR1, TGFBR2, TGFBR3, THEM4, THPO, TIA1, TIAM1, TIE1, TIMP1, TIMP2, TIMP3, TIMP4, TIRAP, TLE1, TLE2, TLE3, TLN1, TLN2, TLR1, TLR10, TLR2, TLR4, TLR5, TLR6, TLR7, TLR8, TLR9, TMSB4X, TMSB4Y, TNC, TNF, TNFAIP6, TNFRSF10A, TNFRSF10B, TNFRSF10C, TNFRSF10D, TNFRSF11A, TNFRSF12A, TNFRSF13B, TNFRSF13C, TNFRSF14, TNFRSF17, TNFRSF18, TNFRSF1A, TNFRSF1B, TNFRSF21, TNFRSF25, TNFRSF4, TNFRSF8, TNFRSF9, TNFSF10, TNFSF11, TNFSF12, TNFSF13B, TNFSF14, TNFSF18, TNFSF4, TNFSF9, TNKS2, TNNI1, TNNI2, TNNI3, TOP1, TOP2A, TP53, TP53AIP1, TP53BP2, TRADD, TRAF1, TRAF2, TRAF3, TRAF3IP2, TRAF5, TRAF6, TRAF7, TSC1, TSC2, TUBA3C, TUBA4A, TUBA4B, TUBA8, TUBB1, TUBB2A, TUBB2B, TUBB4A, TUBB4B, TUBB6, TUBD1, TUBE1, TUBG1, TUBG2, TUBGCP2, TUBGCP3, TUBGCP5, TUBGCP6, TYK2, TYMP, TYMS, TYRO3, UBA1, UBA3, UBA5, UBB, UBC, UBD, UBE2A, UBE2B, UBE2C, UBE2D1, UBE2D2, UBE2D3, UBE2D4, UBE2E1, UBE2E2, UBE2E3, UBE2F, UBE2G1, UBE2H, UBE2I, UBE2J1, UBE2J2, UBE2L3, UBE2L6, UBE2M, UBE2Q1, UBE2R2, UBE2T, UBE2V1, UBE2V2, UBE3A, UBE3B, UBE3C, UBR1, UBR2, UBR5, UBTF, UCN, USP1, USP10, USP11, USP12, USP13, USP14, USP15, USP16, USP18, USP19, USP20, USP21, USP25, USP26, USP28, USP29, USP3, USP30, USP31, USP32, USP33, USP34, USP35, USP36, USP37, USP38, USP39, USP4, USP40, USP42, USP43, USP44, USP45, USP46, USP47, USP48, USP49, USP5, USP50, USP51, USP53, USP54, USP6, USP6NL, USP7, USP8, USP9X, USP9Y, UTS2, VAV1, VAV2, VAV3, VCAN, VDAC1, VDAC2, VDAC3, VEGFA, VEGFB, VEGFC, VEGFD, WAS, WIF1, WNK1, WNT1, WNT10A, WNT10B, WNT11, WNT16, WNT2, WNT2B, WNT3, WNT3A, WNT4, WNT5A, WNT5B, WNT6, WNT7A, WNT7B, WNT8A, WNT8B, WNT9A, WNT9B, WWP1, WWP2, XCL1, XCL2, XCR1, XIAP, YAP1, YWHAB, YWHAE, YWHAG, YWHAH, YWHAQ, YWHAZ, ZAP70, ZEB1, ZNF354A
